Paper: PMC10928289
Gene lists read by software from the paper's tables and supplementary files (Rummagene). Names were converted to human gene symbols, whatever the organism studied; row order is not kept.

Column: main.nxml-Table_3-Unnamed_0
Genes (8): ROS1, KRAS, CD274, RET, BRAF, ALK, NRG1, EGFR

Column: mmc2.docx-0-Indication
Genes (7): ALK, MET, KRAS, EGFR, RET, ROS1, BRAF
